Gene lists read by software from the paper's tables and supplementary files (Rummagene). Names were converted to human gene symbols, whatever the organism studied; row order is not kept.

Genes (7): ACE2, IFNGR1, IL12A, IL18, IL2, IRF5, NR1I2
Column: pharmaceuticals-17-00438.nxml-Table_7-Gene; pharmaceuticals-17-00438.nxml-Table_8-Gene

Paper: PMC11054024
